Paper: PMC8117213
Gene lists read by software from the paper's tables and supplementary files (Rummagene). Names were converted to human gene symbols, whatever the organism studied; row order is not kept.

Column: DataSheet_2.docx-0-Primer_name
Caption: are provided in the supplementary file. The primer sequence information was provided in the **Supplementary Table**  Click here for additional data file
Genes (5): CCL2 IL6 IL22 GAPDH CD36
